Gene lists read by software from the paper's tables and supplementary files (Rummagene). Names were converted to human gene symbols, whatever the organism studied; row order is not kept.

Genes (5): CENPA MKI67 PTPRC TOP2A UBE2C
Column: mmr-20-05-4013.nxml--Gene
Caption: Ki-67 (MKI67), and centromere protein A (CENPA), were screened as hub genes (Fig. 4, **Table II**)  Top five hub genes with the highest degrees of connectivityTOP2AUBE2CPTPRCMKI67CENPA

Paper: PMC6797975
